Paper: PMC7222513
Source: Rummagene, which extracts columns of genes from supplementary tables. Genes are given as human symbols even where the study used another organism, and not in the table's order.

Column: 13287_2020_Article_1663.nxml--Unnamed_0
Caption: Early passage (P**1**)  Percentage of expression of different cell surface markers in CDC, DNC and CSPC populations at P1. Results as mean ± SEM (n = 3). Significant p values are indicated; -- represents non-significant valuesCDCCD29CD44CD56CD73CD90
Genes (5): CD44, ITGB1, NCAM1, NT5E, THY1
